Paper: PMC7655175
Source: Rummagene, which extracts columns of genes from supplementary tables. Genes are given as human symbols even where the study used another organism, and not in the table's order.

Column: aging-12-103926-s003..docx-0-mRNA
Caption: to regulate 6 hub genes. Only 13 miRNAs that were identified as candidate miRNAs (**Supplementary Table 2**)
Genes (8): TIMP1 TFF2 COL1A2 THBS2 COL1A1 SST SPP1 BGN
